Paper: PMC4958965 (part 5 of 6)
Source: Rummagene, which extracts columns of genes from supplementary tables. Genes are given as human symbols even where the study used another organism, and not in the table's order.

Column: srep30281-s12.xls-L40vsF110-TargetGene
Caption: Supplementary Table S11
Genes (1879): A1BG, AAAS, AAMDC, AANAT, AARSD1, AATF, ABCA3, ABCB8, ABCB9, ABCC8, ABCD4, ABCF1, ABCF2, ABCG4, ABHD11, ABHD12, ABHD14A, ABL1, ABR, ABTB3, ACAA1, ACAD8, ACADS, ACADVL, ACAP1, ACBD5, ACKR1, ACKR3, ACO1, ACO2, ACOT13, ACOX1, ACOX3, ACP1, ACTA1, ACTG2, ACTL7B, ACTN1, ACTN3, ACTN4, ACTR3B, ACVRL1, ACY1, ADA, ADCK5, ADCY9, ADD2, ADIPOR1, ADM5, ADPGK, ADPRHL1, ADRA2A, ADRM1, ADSS1, AEBP1, AFG3L2, AFMID, AGPAT2, AGPAT3, AGRN, AHNAK2, AHSP, AIFM1, AIFM2, AIPL1, AJAP1, AJUBA, AK8, AKR1A1, AKT3, ALDH1L1, ALDOA, ALG3, ALG8, ALOX12B, ALOXE3, ALS2CL, ALX3, ANAPC11, ANAPC15, ANGPTL6, ANKHD1, ANKRD54, ANKZF1, ANO10, ANXA2, AP1G2, AP1M1, AP2A2, AP2S1, AP3B2, AP5S1, APBA3, APLP1, APOA2, APOA4, APOC2, APOM, APRT, AQP2, AQP4, AQP7, ARAP1, ARAP3, ARFGAP1, ARHGAP10, ARHGAP22, ARHGAP35, ARHGDIA, ARHGDIG, ARHGEF11, ARHGEF17, ARHGEF40, ARID1B, ARL6IP4, ARMC5, ARMC7, ARPC1B, ARR3, ASB12, ASB13, ASCC2, ASGR2, ASIC2, ASIP, ASPHD1, ASPHD2, ASPSCR1, ATG13, ATG14, ATP13A1, ATP1A4, ATP1B2, ATP2C2, ATP5F1D, ATP5MC1, ATP5MC2, ATP5ME, ATP5PD, ATP6V0D1, ATP6V1F, ATP7A, ATP8B4, ATXN2, ATXN7L2, AURKA, AURKAIP1, AURKC, AXIN2, B3GALNT2, B3GALT4, B3GALT6, B3GAT3, B3GLCT, B3GNT7, B4GALT5, B4GALT7, BAG5, BAG6, BAIAP2, BARX2, BATF, BATF3, BCAN, BCAP31, BCAR1, BCAT2, BCL2L11, BCL2L12, BCL7A, BCL7C, BCL9L, BCO1, BCORL1, BEST4, BFAR, BFSP1, BFSP2, BGLAP, BICD2, BIK, BIN1, BIN3, BLK, BLOC1S1, BLVRB, BMP1, BMP4, BNIP1, BOP1, BORCS5, BORCS8, BPHL, BPIFA1, BPIFB1, BPIFC, BRCA1, BRD8, BRI3BP, BRPF1, BRS3, BSCL2, BSG, BTBD2, BTK, BUD13, C1QA, C1QC, C1QTNF1, C1QTNF12, C1QTNF5, C2, C4A, CA11, CA14, CA4, CACNA1D, CACNB3, CACNG2, CACTIN, CACUL1, CAD, CADM3, CALB2, CALY, CAMK1, CAMK1D, CAMKK2, CAMKV, CAMSAP3, CAPG, CAPZB, CARD11, CARD14, CARHSP1, CASQ1, CATSPERQ, CAV3, CAVIN3, CBFA2T2, CBLC, CBLN3, CBLN4, CBX4, CCDC106, CCDC12, CCDC124, CCDC134, CCDC22, CCDC28B, CCDC70, CCDC8, CCDC85B, CCDC86, CCDC92, CCHCR1, CCKBR, CCL14, CCL19, CCL5, CCM2, CCND1, CCNO, CCNQ, CCR6, CCS, CCT7, CD247, CD248, CD300A, CD320, CD52, CD63, CD7, CD79B, CDC20B, CDC25A, CDC37, CDC42, CDC42BPA, CDC42EP1, CDCA3, CDCA4, CDHR1, CDHR5, CDIP1, CDK17, CDK3, CDK5RAP3, CDK6, CDKL2, CDPF1, CEBPB, CEL, CELA1, CENPM, CENPT, CEP104, CEP85L, CEP89, CERS4, CES2, CFAP263, CFAP45, CFB, CFD, CFL1, CGN, CHAF1A, CHAT, CHCHD10, CHCHD5, CHD3, CHI3L1, CHKA, CHKB, CHMP1A, CHMP2A, CHPF, CHPF2, CHRM4, CHST14, CHST15, CHST8, CIAO2B, CIAO3, CIAPIN1, CIC, CIDEC, CIITA, CIMIP4, CINP, CISD3, CIT, CKMT1B, CLASRP, CLCN1, CLCN6, CLDN12, CLDN3, CLEC3B, CLEC4G, CLIC1, CLP1, CLPB, CLPP, CLPS, CLPTM1L, CLRN2, CLSTN1, CLSTN2, CLTA, CLTB, CMTM5, CMTM7, CNFN, CNGA4, CNN1, CNNM4, CNP, CNPY4, CNST, COASY, COBL, COG4, COL12A1, COL18A1, COL23A1, COL27A1, COL4A2, COL4A6, COL5A1, COL7A1, COL8A2, COL9A1, COLGALT1, COMMD1, COMMD5, COMMD7, COPE, COPZ2, COQ10A, COQ8B, CORO1A, CORO1B, CORO2B, CPA1, CPA4, CPA5, CPEB1, CPLX2, CPNE1, CPNE2, CPNE6, CPNE7, CPNE9, CPO, CPT1B, CPZ, CRABP2, CRADD, CRAT, CRELD2, CROCC, CRTC2, CRYAA, CRYBA4, CRYBB2, CRYBB3, CRYL1, CSF2, CSK, CSNK1D, CSNK1G1, CSNK1G2, CSRNP1, CTNNBIP1, CTNNBL1, CTRC, CTU2, CUL4A, CXCL12, CXCR2, CXCR5, CYP17A1, CYP24A1, CYP2A6, CYP2E1, CYSTM1, CYTH2, D2HGDH, DAP3, DAPK3, DBN1, DBX1, DCAF11, DCAF4, DCAF7, DCAF8, DCDC2B, DCT, DCTN1, DCUN1D4, DDA1, DDIT3, DDX39A, DDX39B, DDX41, DDX49, DDX51, DEAF1, DEF6, DEFB119, DENND5A, DET1, DHPS, DHRS7B, DHRS7C, DHX33, DHX34, DHX35, DHX58, DIRAS1, DIS3L2, DKC1, DKKL1, DLG4, DLG5, DLX1, DMAP1, DMRTC2, DMTN, DNAAF1, DNAAF5, DNAI1, DNAI2, DNAJB13, DNAJB5, DNAJC17, DNAJC18, DNAJC3, DNAJC5, DNAL4, DNASE1L1, DNM1, DNMT1, DNTTIP1, DOCK6, DOLPP1, DPAGT1, DPEP1, DPH1, DPM2, DPYSL5, DRAP1, DRC1, DRC10, DRD2, DRP2, DTX1, DTX3, DTYMK, DUS1L, DUSP23, DUSP9, DYM, DYNLRB2, DYNLT1, DYNLT2, DYSF, E4F1, ECD, ECEL1, ECHDC3, ECI2, EEF1A2, EEF1AKMT1, EEF1D, EEF2, EFHD2, EFNA5, EFNB2, EFTUD2, EGFL7, EGFL8, EGLN2, EHD1, EHD4, EIF1AD, EIF1AX, EIF2AK1, EIF3D, EIF3G, EIF3I, EIF4EBP1, EIF4G1, ELAVL3, ELMO2, ELOF1, ELP5, EMC9, EMD, EME1, EMILIN1, EMILIN2, EML3, EMP3, ENG, ENO1, ENSA, ENTPD6, EPHB2, EPHB4, EPHX1, ERAL1, ERBB4, ERCC8, ESPN, ESRRA, ETFB, ETFBKMT, ETV2, EVA1B, EVC, EVC2, EVI5L, EXOC7, EXOSC4, EXTL3, EZR, F2RL3, FABP3, FABP6, FADS2, FADS3, FADS6, FAH, FAIM2, FAM168B, FAM180B, FAM193B, FAM228A, FAM24A, FAM50A, FAM91A1, FANK1, FARSA, FARSB, FASN, FASTK, FASTKD4, FBL, FBLN7, FBXL6, FBXO2, FBXO24, FBXO28, FBXO38, FBXO6, FBXW2, FCHO1, FDPS, FECH, FER, FER1L6, FES, FGD1, FGF8, FHL5, FIBP, FIS1, FKBP4, FKBP6, FKBP8, FLAD1, FLNA, FLNB, FLT4, FLYWCH2, FMNL1, FN3K, FNDC5, FNDC8, FOXRED2, FOXS1, FPGS, FRS3, FSCN1, FURIN, FUS, FXYD1, FXYD4, FXYD5, FZD5, G6PD, GABARAP, GABRG3, GADD45G, GADD45GIP1, GADL1, GALE, GALNT12, GALNT18, GALT, GAS2L1, GAS7, GAST, GATA5, GBX2, GCAT, GDF2, GDF5, GDPD3, GEMIN4, GEMIN8, GET3, GFOD1, GFPT2, GFRA2, GGA1, GGT7, GHRHR, GIP, GIPC1, GJB4, GJB5, GKN2, GLB1L, GLG1, GLI2, GLI4, GLIS3, GLRA1, GLT6D1, GLYAT, GMPPA, GMPPB, GNA13, GNA15, GNAT3, GNG13, GNG7, GNL1, GPAM, GPBAR1, GPI, GPN2, GPR107, GPR132, GPR137, GPR162, GPR61, GPRASP3, GPRC5D, GPS1, GPS2, GPX1, GPX3, GRAMD1A, GRHL2, GRHL3, GRID1, GRK2, GRK5, GRK6, GRPR, GSG1L, GSN, GSTP1, GSTZ1, GTF2H4, GTF3C5, GTSF1, GUCA1B, GUK1, H6PD, HAAO, HAGHL, HAND1, HAND2, HAS3, HAUS8, HAVCR2, HAX1, HBM, HBQ1, HDAC5, HDC, HDLBP, HDX, HECTD3, HELT, HEPACAM, HEPH, HES5, HEXD, HEXIM2, HHATL, HID1, HIF1AN, HIF3A, HIGD1B, HINT2, HIP1R, HK1, HK3, HMBS, HMG20B, HMGA1, HOXA6, HOXB1, HOXB5, HOXC6, HOXD4, HPD, HPN, HPX, HRC, HRH3, HSBP1, HSD17B8, HSF4, HSH2D, HSP90AB1, HSPB1, HSPG2, HTR1A, HTR1B, HTR4, HTRA3, HUS1, HYAL2, ICA1, ICAM1, ICOSLG, ID1, IDH3G, IER2, IER3, IER5, IER5L, IFI44L, IFI6, IFITM1, IFT122, IGF2, IGF2BP1, IGFBP2, IGFBP5, IGSF21, IGSF8, IGSF9, IHH, IKBKE, IL12RB1, IL15RA, IL16, IL18BP, IL22RA1, IL25, IL2RG, IL3, IL38, ILF3, ILK, IMPA2, INF2, ING1, INHA, INHBA, INKA1, INO80, INTS10, INTS11, INTS3, IP6K1, IP6K2, IPO4, IQCF2, IQCF6, IQGAP3, IRF1, IRF2BP1, ISY1, ITFG2, ITGA2B, ITGA3, ITGB2, ITGB5, ITGB7, ITIH1, ITLN1, ITPK1, ITPKB, ITPRIP, IYD, JAML, JOSD1, JUNB, KANSL3, KAT5, KAT6B, KAT8, KATNB1, KAZN, KCNA5, KCND3, KCNF1, KCNIP1, KCNIP2, KCNJ10, KCNN1, KCTD16, KCTD18, KCTD19, KCTD7, KCTD9, KHK, KHNYN, KIAA0930, KIF9, KIFC1, KIFC2, KIFC3, KLC1, KLC4, KLF13, KLHDC8B, KLHL21, KLHL25, KLHL28, KLHL42, KLHL6, KLK8, KPRP, KRABD2, KRT13, KRT14, KRT38, KRT72, KRT80, KRTDAP, KXD1, KYAT1, L1CAM, LAMB2, LAMP1, LAMTOR4, LAT, LBR, LCLAT1, LCMT1, LCN2, LDB1, LENEP, LGALS2, LGALS4, LGALS7, LGALS7B, LGALS9, LGI4, LHB, LHPP, LHX4, LIM2, LIMD2, LIMK2, LIMS2, LIN37, LIX1, LMAN2L, LMCD1, LONP1, LPAR3, LPCAT3, LPIN1, LPXN, LRCH3, LRFN3, LRP1, LRRC23, LRRC36, LRRC45, LRRC46, LRRC47, LRRC8A, LRRFIP2, LSM7, LSP1, LSS, LTB4R, LY6D, LY6H, LY86, LYNX1, LYPD1, LYPD3, LYPD4, LYPD8, LYPLA2, LYRM4, LYZL1, MAB21L2, MACC1, MAD2L2, MAF1, MAN2C1, MANEAL, MAP2K2, MAP2K3, MAP3K14, MAP3K4, MAP3K6, MAPDA, MAPK13, MAPK8IP2, MAPKAP1, MAPKAPK2, MARK2, MAST1, MAST4, MATCAP1, MCAT, MCM2, MCM3, MCRS1, MDFI, MDK, MDN1, MEA1, MECR, MED10, MED11, MED24, MEGF8, MEGF9, MEN1, METTL13, METTL25B, METTL27, MFGE8, MFHAS1, MFSD12, MGAT4B, MGAT5, MGST3, MICAL1, MICAL2, MICOS10, MIGA2, MILR1, MKRN1, MKRN2, MLF2, MLLT1, MLYCD, MMAA, MMP11, MMP15, MMP23B, MMP28, MOB3A, MOBP, MON1A, MORN3, MORN5, MOSPD3, MOV10, MPP3, MRGBP, MRGPRF, MROH7, MRPL11, MRPL12, MRPL16, MRPL22, MRPL28, MRPL36, MRPL37, MRPL38, MRPL41, MRPL55, MRPL58, MRPS11, MSMB, MSMP, MST1, MTFP1, MTHFR, MTMR3, MTUS2, MUC12, MUS81, MUSTN1, MVB12B, MVD, MVK, MXD3, MXRA7, MYBBP1A, MYBL2, MYBPC2, MYBPH, MYH9, MYL11, MYL3, MYL4, MYL6B, MYL7, MYO10, MYO18B, MYO1C, MYO1E, MYO1G, MYOC, MYOD1, MYOZ3, MZB1, NAA20, NAA38, NAALADL1, NAPA, NASP, NAV2, NBAS, NBEAL2, NCAPH, NCF1, NCK2, NCOA3, NCR3, NDST3, NDUFA10, NDUFA11, NDUFA13, NDUFA3, NDUFA7, NDUFA8, NDUFA9, NDUFB11, NDUFB7, NDUFS7, NEB, NECAB2, NEDD8, NELFB, NEURL4, NF2, NFE2, NFE2L1, NFIX, NFKB1, NGF, NGRN, NHP2, NIBAN2, NINJ2, NKG7, NLE1, NLRP12, NME3, NMRK2, NOB1, NOC2L, NOP14, NOP2, NOP56, NOS1AP, NOTCH1, NPEPL1, NPHP1, NPM2, NPSR1, NPTX2, NR1H2, NR2F6, NR4A1, NRAP, NRBP1, NRP2, NSFL1C, NT5C, NT5DC2, NTMT2, NTSR2, NUDC, NUDCD3, NUDT16L1, NUDT22, NUFIP2, NUMA1, NUP93, NXF1, NXT1, OAZ3, OCEL1, OGDH, OGFOD2, OLFM1, ONECUT1, ONECUT2, OPN1LW, OPRM1, ORAI2, ORMDL2, ORMDL3, OTOS, OTUB1, OTUD7A, OXCT2, OXT, P2RY8, P3H3, PABPC1L2A, PACS1, PACSIN3, PADI3, PAIP2B, PAK5, PALM2AKAP2, PAM16, PANK4, PARD6A, PARL, PARP6, PARS2, PATE1, PCBP3, PCED1A, PCSK1N, PCYOX1L, PDAP1, PDCD11, PDE1A, PDE1B, PDE6A, PDE6H, PDE9A, PDF, PDGFC, PDGFRB, PDLIM4, PDXK, PDZK1IP1, PEBP4, PET100, PFKL, PFKP, PFN3, PGBD5, PGC, PGF, PGLYRP1, PGS1, PHACTR2, PHEX, PHF19, PHGDH, PHLDB3, PHYHD1, PIAS1, PICK1, PIDD1, PIEZO1, PIK3IP1, PIK3R2, PIK3R5, PIK3R6, PIN1, PIP4K2B, PITPNA, PKIG, PKN1, PLA2G4D, PLAC9, PLAUR, PLBD2, PLCB3, PLCD1, PLCL1, PLD1, PLD3, PLEC, PLEK, PLEKHA8, PLEKHH1, PLEKHH3, PLEKHO1, PLOD3, PLPP4, PLXNA4, PLXNB1, PMEL, PML, PMM2, PMPCA, PMVK, PODNL1, POFUT2, POLA2, POLD4, POLR1B, POLR2F, POLR3A, POM121C, POR, POU2F1, POU3F2, POU4F3, POU6F1, PPL, PPOX, PPP1R14A, PPP1R27, PPP1R7, PPP2R5D, PPP4C, PPP4R1, PRAF2, PRCC, PRCP, PRDX1, PRDX5, PRELID1, PRELP, PREX1, PRKAA2, PRKAR2A, PRKCA, PRKCD, PRKCG, PRKCSH, PRKCZ, PRMT8, PROC, PRODH2, PRORP, PRPF19, PRPF3, PRPF40B, PRPF6, PRPF8, PRPS1, PRR11, PRR7, PRRC2A, PRRC2B, PRRG2, PRRT4, PRSS53, PSENEN, PSMB7, PSMC1, PSMC3, PSMD11, PSME1, PSME3, PSTPIP1, PTAFR, PTCHD4, PTOV1, PTPA, PTPN6, PTPRCAP, PTPRM, PTPRN, PUF60, PVALB, PVR, PWP2, PWWP2B, PXMP4, PYCR3, PYGM, RAB11B, RAB11FIP3, RAB15, RAB25, RAB26, RAB35, RAB37, RAB38, RAB3A, RAB5C, RAB9B, RABGGTA, RAC1, RAD54L2, RAF1, RALBP1, RALY, RANGAP1, RAP1GAP, RAP2A, RAPGEF1, RAPGEF3, RARG, RARRES2, RASA4, RASEF, RASGEF1B, RASGRF1, RASGRP2, RASIP1, RBM42, RBM6, RBP1, RBP5, RCE1, RDX, REC8, REEP2, REEP6, REN, RER1, RESP18, RETN, REXO1, REXO2, RFFL, RFXANK, RGS3, RHBDF1, RHBDF2, RHBDL1, RHOD, RHOG, RHPN1, RIC8A, RIMS1, RIMS3, RIMS4, RING1, RIPK1, RIPK3, RIPOR1, RLBP1, RNASE1, RNASE2, RNASEH2A, RNASEH2C, RNF121, RNF135, RNF167, RNF181, RNF183, RNF187, RNF215, RNF220, RNF26, RNF5, RNF8, RPA2, RPH3AL, RPL10, RPL13, RPL13A, RPL28, RPLP0, RPLP1, RPP38, RPRML, RPS19BP1, RPS28, RPS3, RPS5, RPS8, RPS9, RRBP1, RS1, RSPH10B, RSPH6A, RSPH9, RTF1, RTN2, RUVBL1, RUVBL2, RXFP1, S100A1, S100A11, S100A12, S100A16, S100A3, S100A4, S100A5, S100A7, S100A8, SAA1, SAC3D1, SAMD1, SAMD14, SAMM50, SAPCD1, SAXO4, SBNO2, SCAMP4, SCLY, SCN2B, SCNM1, SCNN1B, SCUBE1, SCYL1, SDC3, SDCCAG8, SDF2, SDHA, SDHB, SDSL, SEC13, SEL1L2, SELENBP1, SELENOW, SEMA4B, SERGEF, SERINC2, SERPINA1, SERPINA12, SERPINF2, SETDB1, SETMAR, SFN, SFTA2, SFTPB, SGCA, SH2D1B, SH2D5, SH3BP5, SH3GLB2, SH3TC2, SHB, SHBG, SHC3, SHF, SHISA3, SHISA4, SIK3, SIL1, SIPA1, SIPA1L2, SIVA1, SLA2, SLC10A3, SLC13A5, SLC16A11, SLC16A5, SLC16A6, SLC1A6, SLC22A16, SLC23A1, SLC24A2, SLC24A4, SLC25A14, SLC25A19, SLC25A2, SLC25A22, SLC25A28, SLC25A29, SLC25A34, SLC25A41, SLC26A5, SLC27A4, SLC27A5, SLC30A3, SLC34A2, SLC35B2, SLC35B3, SLC35D4, SLC35H1, SLC36A1, SLC38A12, SLC39A14, SLC3A2, SLC47A2, SLC4A1, SLC4A2, SLC5A5, SLC6A17, SLC6A2, SLC6A8, SLC7A2, SLC9A1, SLCO4A1, SLURP1, SMAD3, SMAD6, SMARCD1, SMC1B, SMG5, SMG7, SMG9, SMOX, SMPD3, SMYD1, SNAI1, SNCB, SNCG, SNN, SNRK, SNRNP200, SNRNP25, SNRNP70, SNRPB, SNRPD2, SNU13, SNUPN, SNX1, SNX16, SNX17, SNX21, SNX30, SNX33, SNX8, SNX9, SOBP, SOCS3, SOCS7, SORBS1, SOX10, SOX14, SP1, SPAG5, SPATA20, SPATA22, SPATA3, SPHK1, SPI1, SPINK4, SPINK7, SPINT2, SPMAP2, SPNS1, SPSB1, SPSB4, SPTA1, SPTLC3, SRA1, SRC, SRI, SRM, SRPK3, SRPRA, SRRM4, SSH3, SSR4, SSTR2, SSTR5, SSU72, ST3GAL1, ST3GAL2, ST3GAL3, ST6GAL1, ST6GALNAC4, ST6GALNAC6, ST8SIA3, STAB2, STAC2, STAC3, STAM2, STARD9, STAT5A, STK10, STK11, STK25, STK32B, STOML2, STOML3, STX16, STXBP1, STXBP2, STYXL1, SUCLG1, SUFU, SUMF1, SUN1, SUN2, SUPT5H, SUPT6H, SYCE3, SYN3, SYNE1, SYNE3, SYNGR2, SYT12, TADA3, TAF4B, TAGLN, TANGO6, TARBP2, TBC1D10C, TBC1D13, TBC1D2B, TBCB, TBCD, TBX4, TBXT, TCEA2, TCF21, TCF25, TCF3, TCF7, TCIRG1, TCN1, TCN2, TDRKH, TEAD3, TEAD4, TECPR1, TECR, TECTB, TEKT3, TEKT5, TESK1, TEX261, TFAP2D, TFAP4, TFCP2L1, TFF1, TFF2, TFIP11, TGM3, TGM7, THEM5, THOC5, THOP1, THPO, THTPA, THYN1, TIMM17A, TIMM21, TIMM22, TIMM50, TIMM8B, TINAGL1, TK1, TKFC, TLCD1, TLN2, TLR9, TLX2, TM4SF5, TM9SF4, TMC4, TMC6, TMC8, TMCC3, TMED1, TMEM106A, TMEM114, TMEM115, TMEM119, TMEM120A, TMEM129, TMEM131, TMEM132A, TMEM138, TMEM160, TMEM176B, TMEM184B, TMEM205, TMEM208, TMEM219, TMEM234, TMEM242, TMEM40, TMEM59L, TMEM88, TMEM89, TMEM8B, TMEM9, TMLHE, TMPRSS2, TMTC1, TMUB1, TNFAIP2, TNFSF4, TNIP1, TNNC1, TNNI2, TNNI3, TNNT1, TNR, TNXB, TOM1, TOMM40, TP53, TPGS1, TPM2, TPM3, TPPP, TPPP2, TRAF3IP3, TRAP1, TRAPPC1, TRAPPC5, TRERF1, TRIM11, TRIM17, TRIM28, TRIM3, TRIM41, TRIO, TRMT2A, TRPC7, TRPV2, TRRAP, TSC2, TSC22D4, TSEN34, TSEN54, TSGA13, TSR3, TSTD1, TTC13, TTC3, TTC9, TTI1, TUBA8, TUBB3, TUBB4B, TUBG1, TUBGCP2, TUFM, TULP3, TWIST2, TXLNA, TYW2, UBA7, UBALD2, UBAP2L, UBE2T, UBE3B, UBL4A, UBL5, UBL7, UBP1, UBQLN4, UBR4, UBTD1, UBTF, UCHL1, UCP2, ULK1, UMPS, UNC93A, UNC93B1, UPB1, UPK3A, URB2, URM1, USB1, USE1, USHBP1, USP2, USP21, USP36, USP40, USP54, UTF1, UXT, VAMP8, VARS2, VASH1, VAT1, VDR, VEGFA, VGLL2, VIPAS39, VOPP1, VPREB3, VPS11, VPS51, VPS52, VPS8, VSIG4, VTN, VWA1, VWF, WASF2, WBP1, WBP2, WDR18, WDR24, WDR27, WDR45, WDR7, WDR77, WDR83, WDR91, WFDC2, WFDC3, WFIKKN1, WIPI1, WSCD1, WSCD2, WTIP, XAB2, XCR1, XPC, YBEY, YDJC, YIPF1, YIPF3, YOD1, YPEL2, YPEL3, ZAR1L, ZBED4, ZBTB32, ZBTB40, ZBTB45, ZC2HC1B, ZCWPW1, ZFAND2B, ZFP36L1, ZFTRAF1, ZFYVE1, ZHX2, ZMAT5, ZMIZ1, ZNF142, ZNF202, ZNF236, ZNF311, ZNF335, ZNF496, ZNF512B, ZNF574, ZNF598, ZNF622, ZNF653, ZNF691, ZNF697, ZNF76, ZNF865, ZNHIT1, ZPLD1, ZPR1, ZSWIM8, ZYX
